Paper: PMC12011051
Gene lists read by software from the paper's tables and supplementary files (Rummagene). Names were converted to human gene symbols, whatever the organism studied; row order is not kept.

Column: dmso-18-1165.nxml-Table_2-Protein
Genes (7): FOS, AKT1, MYC, MAPK1, TP53, CASP3, STAT3
